Paper: PMC11326917
Source: Rummagene, which extracts columns of genes from supplementary tables. Genes are given as human symbols even where the study used another organism, and not in the table's order.

Column: mmc1.pdf-3-gene
Genes (10): ALOX5, BIRC7, CRABP2, CYP11A1, EBI3, EEF1A2, FADS6, IL11, MUC5AC, SCN5A
